Paper: PMC11096101
Source: Rummagene, which extracts columns of genes from supplementary tables. Genes are given as human symbols even where the study used another organism, and not in the table's order.

Column: 41586_2024_7288_MOESM1_ESM.pdf-2-Human_sigmoid_colon
Genes (10): HOXB13, GSN, NDUFA13, SELENOP, EFNA1, AOC1, LSR, WFDC2, CA4, SLC26A2
